Paper: PMC11681411
Gene lists read by software from the paper's tables and supplementary files (Rummagene). Names were converted to human gene symbols, whatever the organism studied; row order is not kept.

Column: JAH3-13-e036984-s001.xlsx-Thompson_SNP_mLOY-ConsensusGene
Genes (106): CXCR4, ACVR1B, KANK1, CDKN1C, SESN3, SLC25A37, ARL17B, TM6SF2, FANCL, MACROH2A1, CDK5RAP1, GIGYF2, CEBPB, PRDM16, TESC, DDX60L, AHI1, KLHL1, EIF4E3, ZBED4, HEATR3, TRPC3, BCL2L11, AZGP1, HOXA9, MECOM, EIF2S2, SYNGR1, MAD1L1, ITPR2, SMC2, TSC1, SNTA1, CTSK, TP53INP1, PIK3CB, BCL2, CCDC102A, NREP, STMP1, PMAIP1, ARID1B, HMGA1, ARHGAP25, GRPEL1, SGMS1, CEBPA, ARHGAP45, RBPMS, CENPN, NR6A1, MON1A, KSR2, BAX, MYB, CCND2, SETBP1, NFKB1, DAP, TAL1, PARP1, SPRED2, GOLGA8H, ANAPC5, HABP4, MUC22, SLC25A5, TSC22D2, QKI, TRIM58, TERT, KIT, MBD5, IKZF1, SYT4, UGCG, CSK, CHEK2, JARID2, TSPAN9, MAD2L1, PARP11, ZBTB20, KRABD3, NFIX, JMJD1C, CLIP1, CTBP2, CENPU, FBXL20, CYRIA, TET2, ATP8B4, FLT3, BEND7, PMF1, SPDL1, LY75, TCL1A, HLA-A, LTBR, STXBP4, KITLG, LAMP2, TP53, TRPT1
